Source: Rummagene, which extracts columns of genes from supplementary tables. Genes are given as human symbols even where the study used another organism, and not in the table's order.

Genes (13): NLRP3, IL10, IL6, IL4, ERN1, ATF6, ATF4, IL2, DDIT3, GSDME, HSPA5, EIF2AK3, IL18
Column: main.nxml-Table_1-Gene

Paper: PMC11385517
